Gene lists read by software from the paper's tables and supplementary files (Rummagene). Names were converted to human gene symbols, whatever the organism studied; row order is not kept.

Genes (65): ATM BAG1 BAG4 BAX BCL2 BCL2A1 BIK BIRC2 BIRC3 BNIP3 BOK BRAF CASP10 CASP12 CASP4 CASP5 CASP6 CASP7 CASP8 CASP8AP2 CASP9 CD27 CD40LG CFLAR CHEK1 CHEK2 CIDEA CIDEB CRADD DAPK1 DAPK2 DFFA DFFB FADD FAS FASLG GADD45A HRK KRAS LTBR MCL1 MYD88 NAIP RIPK2 RPA3 TANK TNF TNFRSF10A TNFRSF10B TNFRSF10C TNFRSF10D TNFRSF13B TNFRSF18 TNFRSF4 TNFRSF8 TNFRSF9 TP53 TP63 TRAF1 TRAF2 TRAF3 TRAF4 TRAF5 TRAF6 XIAP
Column: 12032_2025_2689_MOESM1_ESM.docx-0-GENE_SYMBOL

Paper: PMC11996983
